Gene lists read by software from the paper's tables and supplementary files (Rummagene). Names were converted to human gene symbols, whatever the organism studied; row order is not kept.

Genes (12): BUB1, BUB1B, CCNA2, CCNB1, CDC20, CDC25C, CDK1, CDK2, CDK6, CHEK1, PLK1, TTK
Column: IPHB_61_2172048.nxml--Protein_name
Caption: the cell cycle pathway, among which CDKN1C/p57 was upregulated, while all others were downregulated (**Table 2**)  Differentially expressed proteins in the cell cycle pathwayCDKN1C/p57TTKBUB1BCHEK1BUB1CDC20CDC25CPLK1CCNB1CCNA2CDK1CDK2CDK6

Paper: PMC9888477
